Paper: PMC6850541
Source: Rummagene, which extracts columns of genes from supplementary tables. Genes are given as human symbols even where the study used another organism, and not in the table's order.

Column: pone.0225122.s001.docx-0-Primer_sequences
Caption: RV dimensions and function were assessed by echocardiography, MRI, and invasive pressure-volume measurements (**S1 Appendix**)  Supplementary methods and results.(DOCX)  Click here for additional data file
Genes (7): IL6 GAPDH CCN2 FN1 CCL2 LOX NPPB
